Paper: PMC4157967
Source: Rummagene, which extracts columns of genes from supplementary tables. Genes are given as human symbols even where the study used another organism, and not in the table's order.

Column: v1.xml-Table_1-GENE_ID
Genes (21): ABCG2, AHR, ALDH3A1, ALOX5, CYP1A1, CYP1B1, HMGCS2, MGP, OAS1, PGR, PKD1L1, PYDC1, UGT1A1, UGT1A10, UGT1A3, UGT1A4, UGT1A5, UGT1A6, UGT1A7, UGT1A8, UGT1A9
